Paper: PMC5240434 (part 2 of 3)
Source: Rummagene, which extracts columns of genes from supplementary tables. Genes are given as human symbols even where the study used another organism, and not in the table's order.

Column: 12859_2016_1457_MOESM2_ESM.xlsx-limma-Haniffa-Gene_Name
Genes (1639): PITPNM1, PAQR8, RNASE4, OSCAR, RGL4, TNFSF12, IKBKE, KBTBD11, CEP164, CNGB1, MBOAT7, TRIT1, CYRIA, YBX3, TMEM150A, DHRS13, TIPIN, ACSL1, IGF2R, VAV1, BASP1, EDN1, ADAM28, SLC22A16, YIF1B, RFC4, TBC1D10C, RASAL3, IRAG2, SMOX, RCC2, ACAP1, RCBTB2, CCR2, WASHC3, VCAN, GINS2, LYPD1, KBTBD8, ST14, RPL9, DENND5A, NUCB2, GCLC, NCLN, NHS, PAIP2, KLRD1, AHR, ARRDC4, TBC1D14, HDAC4, SIPA1L2, SH3BP4, CREB5, ARPC1A, TMEM97, ADCY9, CD33, AFTPH, SIK1, ARMCX6, STAB1, FGD3, REPIN1, VAMP5, RGL2, PTK6, TGFBR2, IL16, TRIM36, PDLIM7, CMTM6, PMP22, C1QA, ARAP2, DPY19L1, C2CD2, TUBA1A, TCEAL4, ZFAND6, ASGR1, PTPN12, MERTK, BNIP3L, STK10, CD163, TYK2, TLR10, KDM7A, CD14, NRG1, RELT, TMEM115, ITGAE, ZSCAN9, TNFSF13B, FASTK, FES, OSBPL2, ARRDC2, AGTPBP1, MEGF9, GOT1, TCF3, DYRK2, HOMER3, RAP2C, IDH1, KPNA1, HNRNPAB, F2RL1, SPOPL, ATG7, MGAT1, CLMN, CITED4, ASGR2, TMC6, NEFH, CD1D, COPA, ATP6V0A1, MMP25, KIAA1671, SH2D3C, ACSF2, RPA3, ANG, CD79A, MTPN, BBS2, CRTC3, DNAJB11, RABGAP1L, BCS1L, SLAMF8, ZNF217, LYST, BPI, PCDH12, LFNG, EIF4ENIF1, ACSS2, ZNF34, DHX40, FAM111A, CD79B, NHERF1, TMEM208, FLNB, CTNNAL1, DPYSL2, STK32B, RNASET2, CREB1, AP3M1, TRMT61A, ECHDC3, MYD88, GUCY1A1, RPS19, FNTB, SPINT2, RABAC1, SLC37A1, MYB, NCF2, S100A8, GRK3, SFT2D2, ANXA1, LMO2, PTGER4, PGLYRP2, CCDC12, VPS35, DSC2, SIAH2, MYO1G, BIVM, B4GALNT4, TXN, SORBS3, MT1H, TMEM175, PLAC8, ALDH1A1, FAM13A, ACADVL, TUBA1C, MYO10, CPD, DENND2D, FAM162A, PNPT1, CMTM8, HOPX, MCUB, ZNF20, FADS1, MAGEH1, TMEM107, MAPK8IP3, USP15, SYN1, SPN, PTPRE, SAT1, CCDC106, ABI3, RCN1, ICAM4, TRNP1, MYO7A, SNAI3, TPST2, MTSS1, FAM110A, FCGR3B, HACL2, ATP1A1, LILRA5, DHDDS, TFPT, WDR91, RABGGTB, FLT3, PLA2G7, MVP, YBX1, LYL1, ETS1, ATXN10, ACY3, HAUS4, IGFBP7, RGS19, SHTN1, ESRRA, TRIP4, ARHGDIB, KIF21B, UTRN, SLC2A9, FPR1, SCPEP1, NECTIN2, CACNA2D3, GM2A, SEMA4A, NFATC1, GPR162, SLC1A5, ATG3, BST1, NOTCH1, IFITM2, GMDS, AHCTF1, TSHZ1, DRAP1, VNN2, RNASE2, STX2, TPCN1, ME1, PARP1, MAPK13, CLEC4A, ZCCHC24, SBF2, CBX7, RNF130, NTAN1, ZNF703, LONRF3, POLE4, WDR5B, ITGB1, AARS1, BABAM2, ZBTB17, HCST, SP140, RASA3, ACRBP, CALHM6, LTB4R, CASP5, CKS1B, SLFN11, MAP2K3, SYTL1, TOM1, BLVRB, RNF149, TPM4, CES2, CD47, DEGS1, SGSM2, LYPD2, POM121C, ZBTB7C, PLEKHO2, NAP1L1, EPB41L3, NLRP12, CEACAM3, CD48, UBASH3B, GALT, ITLN1, CIRBP, GRAP, TNF, BTAF1, KLF2, ZFYVE1, ANKRD33, SIGLEC7, WIPF1, IFFO1, PIK3AP1, CYP4F22, PELI2, RET, RNF144B, RYR1, SPRED1, LST1, WDR49, TPMT, HABP4, SIGIRR, SPNS3, TAX1BP1, EIF4A3, GSDME, AP2A1, SUCLG2, NAALAD2, TNFRSF8, CCNE1, SLC37A4, ITPR1, SLC46A2, TSR2, TGFBI, SETD2, DRC9, FURIN, PDCL3, HSP90AA1, COMT, RIOX2, CAVIN3, CAPNS1, ATP2A3, METRNL, NCSTN, SERPINI2, TNNI2, OPLAH, TMEM183A, NEK3, PAM, PFKP, INSL5, MPZL2, ACP3, PTAFR, TUBB, ARHGEF10, IVD, NETO2, YTHDF2, CAMTA1, PDRG1, CHCHD10, PSMD10, TBC1D2, SDHAF2, FHIP1B, CD1A, FOS, EHD1, PANX2, KIF5C, PLCB1, ACVRL1, ATP1B3, FCHSD2, FRG1, PARL, UBA52, NT5DC2, ZHX2, CTSK, MFSD1, EVI2A, RABEP1, IL21R, FHOD1, TRAK1, SRBD1, HSBP1, CDC42EP2, MAPK3, CAMK1, STN1, PARP15, CLEC10A, AIDA, DHRS9, ZNFX1, SLC25A1, MRAS, IDH3A, KLF12, LAMB2, ERGIC1, HK3, TMEM121B, CD300LB, DPAGT1, ETHE1, AMPD3, MRPL45, IVNS1ABP, OCEL1, BCL2L12, TNFRSF1B, OAF, SLC3A2, SVIL, FGFRL1, PIGB, LIN52, ZNF296, OTULINL, FBLN1, TSC22D3, ZDHHC18, HDHD5, TKFC, DDX24, INPP5D, PSPC1, EXOSC1, TMEM144, PATE2, H2BC5, HEATR5B, FBN2, SMARCA2, CTSH, RAB24, ANTXR2, GDPD3, LGALS2, EFHC1, SMARCC1, KARS1, KDELR1, LONRF1, LY6E, OAS1, RBM47, TPD52L2, CEBPA, MFSD6, TNFAIP2, MCOLN1, FASTKD4, STOML2, CD209, SLAMF6, SCGB3A1, ST6GALNAC2, ID2, WARS1, LAMC1, ZNHIT6, CXXC5, PLAAT4, POLD4, FCGR3A, APOBEC3D, TRAPPC2, TPT1, TMEM205, ARMC10, DDX47, BMP1, CYP1B1, IFIT3, TPPP3, PXN, NRP2, GDI2, DYNC1LI2, MFGE8, USP21, GLE1, CHMP1A, ADGRE1, SLC27A1, OXER1, ITGAL, CYTH4, HAT1, PAPLN, RGS12, FNIP2, STIP1, TPST1, LPAR1, TRPV2, HSPB1, ARHGAP24, SLC36A1, GALE, SULF2, SPAG9, DCAF10, RASSF4, ESYT1, TMEM39B, ARHGEF19, BRPF3, PIK3R2, PMVK, LMAN2L, RALB, RPGR, CNIH1, LARP4B, ARL5A, ARAP1, PDCD5, CAPG, PDCD6IP, TUBA3D, RTN4, TCEAL8, SKA2, SLC29A1, TMEM106A, TMOD2, PPARGC1B, TUFM, THBS3, GPNMB, CAPN1, EVL, YWHAZ, SRR, PPP1CA, ARL6IP5, PRMT5, CDC42EP4, TRPM2, RECQL, SLC2A6, SERBP1, ABCC3, CYFIP2, TBCB, JARID2, ADAM15, ADAM19, DENND3, TMEM43, CYTH1, TSPAN32, ELMO2, DDX41, DNAJB2, FEZ2, QPRT, ENTPD6, GLRX, SUSD3, ITGA5, PDE8B, CLIP4, CLEC5A, LILRB2, GRK6, GPR137B, LRG1, PA2G4, FILIP1L, OSBPL3, SPTLC1, LMNA, EIF2S2, CLCF1, IER3, SOAT1, BAZ2B, PARN, HES1, UBQLN1, UBQLN4, RFTN1, EIF4E, INPPL1, HLA-DMA, CNIH4, IFT122, IRF8, ARL6IP4, CORO1B, CD93, ADGRE3, NUAK2, CEBPD, SNAP23, RHOC, B3GNT5, LRP11, KRAS, CATSPER1, KCNIP3, CALM1, NUBP1, HP, AATF, YPEL3, SLC1A4, POFUT1, PLD3, CTRC, CSK, TATDN3, BBS4, PTP4A3, TJP2, TBC1D8, BID, IER5, ZCWPW1, FNDC3B, MUC1, S1PR4, AP1S2, ZFP36L2, MFAP4, VSIG4, PWP2, TNFRSF10B, MSL1, ZMYM4, TRPM4, DCTN4, PRIM1, LPCAT3, PDE8A, NFE2L1, CDC7, HSP90B1, ADIPOR1, VEGFB, SERPINB2, SAMSN1, ARHGAP22, GCNT2, CMTM4, CPNE8, WASF2, ARHGAP10, MAST3, IFI27L1, IFITM1, WDR45, RYBP, CKAP4, TBL1X, INSIG1, KLF3, RAB32, CRTAP, ZBTB39, TMEM91, CSF1R, RHBDD2, NUP37, SH2D1B, BTF3, ATP5F1B, NAGPA, PRR5, FAM167A, AIF1, CLEC4G, ZNF23, LILRB3, CD302, E2F3, ACP2, GPSM1, GNG7, CHST2, KMO, THOC5, S100P, GPBAR1, TFRC, UFC1, MARCKSL1, TGIF2, CCDC50, CCT7, TNFAIP6, CD74, ARHGEF10L, ATP6V1F, GPC4, IL1R1, F13A1, ST6GAL1, VMA22, PPP1R16B, ARID5B, ABTB3, TRAF3IP2, IFT57, POLR2B, ARSD, CAST, PLP2, EXOSC9, DYNLT1, USP11, CREG1, ARG1, HMGB2, NBPF20, TIMP2, COQ8B, GYPE, MS4A6A, YTHDF1, ATP8B4, MACF1, ISL2, TUBB6, RAP1B, CIDEA, SLC37A3, BCL3, CCDC88C, HLA-DMB, STXBP2, AMZ2, PCNX1, FXYD6, ABHD3, REL, BCL9, BATF, MAP4K2, ATP6V1A, PTK2, CDKN1C, LHFPL2, TMEM134, CUTA, IL27RA, BECN1, ELANE, CD63, ZNF274, ULK1, CENPU, FZD2, IFT88, UROD, FPR3, CTSL, ZDHHC7, RASSF5, VEGFA, SLC2A3, GSTA4, BLMH, RBP7, FCER1A, SLC2A14, COQ3, SRGN, UST, ZNF583, VDR, DBNDD2, ADAM10, TXNDC12, TNS3, IL1RN, SIRPB1, PCK2, ULK2, RBBP8, IMPA2, PGBD5, MRPS18B, ADHFE1, NARS1, TP53, DCUN1D4, SNAPC3, TNFRSF10D, FRAT2, ZNF746, PROK2, EHBP1L1, FDFT1, MS4A4A, PADI4, HERC3, PYM1, CLN3, RAB34, CRACR2B, PTGES3, SULT1A4, UBE2J1, RAPH1, STK26, CALML4, VMO1, TUBA1B, PAQR7, SLFN5, SLC22A4, PSMD4, PDGFRB, BRSK1, JPT1, TSEN34, SIGLEC10, CYB5R1, CCBE1, PCSK5, RAP2A, GPI, TSHZ3, BCL2A1, UAP1L1, SAP30, OMA1, IL13RA1, NTHL1, GSN, NRM, H4C12, CHST14, C1QB, TMEM41B, CYSLTR1, CHST7, BOK, B4GALT1, F8A1, FAR2, NUP214, SKIC2, LAT2, SGCB, RAB9A, CASP1, USP47, GCH1, ZNF697, NFKBIZ, TPM2, CIITA, ZBTB4, SMARCD3, RALGDS, ISOC2, LBH, ACTR3, ABCC6, GRN, DUSP3, PFKFB4, GNPTG, TCIRG1, WDR1, RNF207, MBNL3, HNMT, ACOT7, SESN1, HDHD3, DGKA, BPGM, MRPL9, RUNX3, SLC40A1, OXA1L, TLR6, CCDC18, CYB561, MPST, GRAMD4, PFKL, ST3GAL2, EPHB2, CLIC4, PWWP2B, TP53I3, OPRL1, DAPK1, TBCD, SLC23A2, XPNPEP2, FAM78A, GK, PEX13, HMGN2, HK1, ARPC4, ABCC5, KCNMB4, IL4R, KIFBP, CD300C, NECAP2, MGST1, CSF3R, LDLR, SULT1A1, FAM117B, PAQR6, TNFRSF14, FCGR1A, CLEC4E, RASGRP2, GRSF1, LRRC25, PRORP, EIF3I, ALDH3A2, PDIA5, BRI3BP, GRB10, TASP1, HK2, KIAA0040, MED13L, FZD1, CYP2U1, HMBS, CEACAM1, SYT17, CYP2S1, ITPRIP, LILRB1, SIRAL1, SSH2, SLC6A13, CCNY, NTSR1, ANXA7, FTL, AKAP11, SERPINB1, SFXN5, GLT1D1, S100A12, SCYL1, GALM, SLC39A6, HSPA8, CMTM2, ADM, DEF8, MINK1, USP3, SULT1A2, CCR1, STX3, VPS29, HBD, BIRC3, P2RY10, PECAM1, ZBED1, CD300A, ADH4, SLC16A5, TBC1D1, GPS2, TBC1D2B, DOCK11, SCRN1, NLRP3, RAF1, OTOF, CAPZB, CPT2, CD1C, PHF19, POLR3B, CES1, YJU2, CERK, EID2B, NOD2, WDR48, MOV10, FIG4, SLC1A3, RAB11FIP1, L3MBTL3, DGKD, FOLR3, PGD, AIG1, CARS2, MNDA, MRPL11, ZNF235, MPND, UCHL3, ASCL2, MYL6, GNG2, ACVR1, PANK1, TIAM2, SEMA4C, TXNRD1, F5, RRAS, BCKDHA, FAF2, APLP2, ATP6V0E2, GAS6, SARM1, PRPS2, TIMP1, SH3PXD2B, NCF4, ERLIN1, TTYH2, SPIDR, SEMA4B, PDHA2, PRDM1, PSIP1, PSRC1, CC2D2B, OSBPL5, MRPS35, PALLD, RIT1, MEI1, LPAR5, FAM13B, NAAA, ENTREP3, PRELID1, SLC39A1, HLX, P4HB, MAGED2, DHX32, BOLA3, CD99, GOT2, CSTB, CSNK1G2, HMGCR, CEP78, SLC44A2, MAPK1, MGAT4B, PHRF1, ACTN1, HEXB, RAPGEF1, EIF4G3, SYNCRIP, SLC22A5, NUP62, ARHGEF18, LILRB4, TSEN54, TRIM6, CRLS1, TSPYL2, YPEL2, ZMYND15, PLXNA1, PACC1, MAPKAPK3, RBBP7, PRCP, S100A10, ZFAND5, SLC25A42, HSPH1, S100A9, METTL9, PACRGL, IL18BP, SOD1, JAML, ACSM3, COMMD9, CTNS, DNASE1L1, MTHFD2, ALOX5AP, CCDC24, LAMP2, ITPKB, IFITM3, HSP90AB1, CCDC92, MS4A14, MIF4GD, ATP8B2, TST, CFAP36, HSD17B4, DYNLT2B, APBB3, ZNF629, TSPAN14, PPCDC, FMO5, DUSP23, GLIPR2, ELMO1, ATXN1, BATF3, TTC9, RPN2, PAPSS2, HPSE, ZNF358, INF2, MYO18A, RAB37, TOP1MT, ATRN, SPOCK1, CKLF, SIDT2, GLTP, SYTL3, FAAH, CEBPB, ABCA3, AKR7A2, RNF175, ODF2, QPCT, NR1D2, CTBS, ZWILCH, MICAL1, PRMT2, SP110, GTF3C2, TBC1D10A, ST3GAL5, SAT2, BCKDK, NOTCH4, TSPAN2, TRPT1, KLF10, CTSA, HES4, CXCL16, ADGRE2, PKN1, TNFRSF25, MRPL33, P2RY8, ALDH2, RIOK3, ADRB2, SSNA1, STK40, FCGR2A, SLC44A1, TRMT1, CCM2, BCAT1, CMKLR2, CYP27A1, JADE2, MACROH2A1, CACNA2D4, RNF126, HRAS, TNFRSF1A, GDPD5, FMNL2, ACKR3, MVB12B, TPP1, SELENOW, PIK3IP1, NISCH, MCFD2, MTMR3, FAM117A, VIM, OXSR1, PNPLA6, CIMAP1B, SLC38A2, HPS3, SLC29A3, RPL39L, TSTD1, SLC36A4, SWAP70, PGGHG, PAG1, SPR, GUK1, SEC22C, SLC26A11, TMEM71, ARSG, DNTTIP1, C2CD5, IDI1, CREB3L2, GLS, FBXO4, HAGH, CDC123, ENTPD1, DDX50, NPL, PGK1, RTN2, SELENON, RAB29, NFE2, TNFRSF9, RUSC2, VAMP8, RUNX2, TREM1, SEC14L1, POLR2A, STING1, MGST2, ZSCAN25, SELL, XBP1, CETP, HADHB, PSMC2, DNLZ, RBM38, DNAJB1, RPL37, RAC2, SOX15, NIBAN2, STEAP3, MYC, CALM3, DMPK, DOK2, CYTH2, TRABD, CPVL, ITGB7, NUP93, CCDC90B, MT1F, EML4, SLC22A15, PLXDC2, CIDEB, RPS27L, AGAP3, TNFAIP3, LPXN, HAX1, MCM5, KCTD12, KLHL28, ACTL6A, ARHGAP9, C3AR1, PPM1F, KLF11, RHOG, PITPNC1, PHF3, PPP1CB, PABPC4, TM6SF1, SLC35A5, TAGLN2, ME2, FKBP5, PHF21A, MXD4, SETBP1, ARRB1, CDS2, ABHD5, RXRA, AMDHD2, AKR7A3, ZNF609, QSOX1, CRISPLD2, DEDD2, ADORA2A, PSTPIP1, RARA, ARPC2, FIBCD1, LPAR2, KIAA0319L, RELL1, DNAAF11, LTB, IQCK, ADAM8, DNM1L, RNASE6, RBMS2, DYSF, CDCA8, STIM2, VAMP1, TMEM44, HEBP2, TESC, AOAH, BLTP3A, COMMD7, ST3GAL6, SLC39A8, PTTG1, CA2, TDRKH, SLC25A25, IL3RA, PAAF1, SLC35E1, TXNDC5, CD36, ADA, PICK1, ADA2, DARS2, DPH6, FERMT3, SINHCAF, L1TD1, APOBEC3G, EZR, ICAM2, VGLL4, RFFL, MYOF, APP, NSMF, HNRNPLL, CLEC4D, P2RX1, UNC119, PTPN6, PLCG2, PSMB9, TMEM170B, GLIPR1, XPR1, MYADM, GHRL, STAT3, FAM193B, HSD17B8, HIGD2A, CTSC, DSTN, NQO1, TDRD9, PLD1, HAUS8, MAN2B1, HEG1, MAP3K8, SQSTM1, TCEAL3, PPP4R1, DUSP10, HEY1, CBL, TSPAN4, MAP7D1, REPS1, CYP4V2, CYFIP1, AP2M1, RMND1, LTBR, PTPN13, GPER1, EVI5L, YIPF4, UIMC1, PLAGL2, FLOT1, GRAMD1A, SNCA, GALK1, ZFYVE26, ARL1, CNPY2, CKB, PDE4A, KCTD3, TAOK3, ARHGAP18, PGM1, APEX1, EIF4E3, MMP28, OSBPL1A, EMB, TLR5, IL1R2, GAPDH, HTRA1, TRIM13, SLC25A12, H2AZ1, PCBP2, TALDO1, DUSP5, MBD6, CDK2AP1, CCND2, PRKCA, CLTA, CANX, USP48, APH1B, ADPGK, APOBEC3F, PSG3, SLC5A10, RNF122, KREMEN2, DDX51, CX3CR1, SCARB1, FCN1, ZMYM3, HSD17B12, TUT7, FOLR2, ANKRD46, ITGAM, LYN, CDK2, GOLGA7, NCOA3, TFDP1, CDA, GPR84, TEF, PGBD4, RUVBL2, LY86, CPNE2, ACSL5, MAFB, FNDC3A, SSBP4, SIGLEC9, CSTA, ZNF219, SFTPD, PTPN22, PTPRO, NEURL1, KIFAP3, DNAJA4, PON2, ING2, TMTC1, GADD45G, PDSS1, SNRPC, ACAA1, ARHGAP25, PTTG1IP, IKZF1, MIDN, ZNF22, CALHM2, SGK3, PER3, ENDOD1, CMTM3, GNGT2, AGTRAP, KRT75, TTPAL, CLK2, NAGK, SH3RF1, CABP4, MAP3K5, SH2B3, ATP7A, HMOX1, LCLAT1, NUS1, NKG7, SLC6A16, FBXL5, ZNF467, RAB27A, KCTD15, IDS, WDFY4, GALNT10, IFT20, EPHB6, GCNT1, ATP5MC1, PTPN1, S1PR3, FBXO45, SIRT5, ELF5, TATDN1, OLFML2B, LRP1, XKR8, CNOT10, RIN1, LRRFIP2, RTL6, TMEM186, PYGL, SUMF2, FAM20B, PTPRJ, EIF2AK1, COQ10A, SYNJ1, MGAT4A, PISD, MSRB2, CDH23, RAB40C, SLC25A29, PTOV1, SYNGR1, SCML1, SDSL, PRPS1, TACC3, CAMK2G, DCTPP1, CATSPER2, LTA, VASP, ARHGAP1, MTX1, HLA-G, EPS8, MLKL, PEA15, OSBPL7, ZNF395, SRI, AIRE, DUSP22, CXCR4, LAPTM5, SNX29, SGSH, CCDC6, RNF121, AQP9, S100A3, BMP2K, TAGLN, MS4A7, PEPD, IRF2BP2, SERPINF1, BNIP2, PID1, GCHFR, ACO1, SYPL1, IL12RB1, COTL1, NKTR, GPX1, NDUFB5, TMEM106C, SMC2, NEK11, OSBPL9, KNDC1, SMPD1, LANCL1, TGIF1, RPIA, EMILIN2, KLHL22, NEDD9, RPS29, FCGRT, ZC3H8, SIRPA, FBXO38, FCER1G, STAU1, RPL8, MBLAC2

Column: 12859_2016_1457_MOESM2_ESM.xlsx-int-Haniffa-ABCA3
Genes (1166): PXN, ADH4, MGST2, SERPINB2, MS4A7, CAPG, KLHL22, CMTM4, ACAP1, CEBPA, RPS19, TMEM186, TSPAN4, FLNB, LAT2, LPAR1, L1TD1, CCDC106, SLAMF6, ENTPD1, LRG1, RNF121, EZR, TBC1D1, SCRN1, BOK, TRMT1, ADA2, HSBP1, ADA, RASGRP2, SEMA4C, ACAA1, FLT3, SLC37A1, TSEN34, SUSD3, SEC14L1, AQP9, PTOV1, PSTPIP1, MYO1G, S100A12, GOT1, BCKDK, RPS27L, CATSPER1, LTB4R, NHS, GPNMB, TMEM121B, PISD, CAMK1, PCK2, SCARB1, OTOF, USP3, NEFH, PITPNC1, SLC44A1, GPR137B, CCDC12, INPP5D, CRLS1, YJU2, RHOG, FMO5, CLEC4D, FOLR3, PDGFRB, MYL6, CACNA2D4, LILRB1, ALDH3A2, PTPN12, STAB1, TEF, GNG2, VASP, KCTD12, SERPINF1, ACVR1, CCDC90B, RUNX3, GCNT1, PTGES3, B3GNT5, FNTB, PIK3R2, ASCL2, BCL3, CHST7, XPR1, CTSL, GLTP, SHTN1, CIRBP, CRISPLD2, SYTL1, HSPB1, SCGB3A1, AGTPBP1, JPT1, ARAP2, BCL2A1, SIDT2, CXCL16, OSCAR, SAT1, NPL, CCM2, RAB40C, FMNL2, SELL, ATP1A1, TRABD, MAGEH1, ATP7A, BCKDHA, USP15, FCHSD2, ATG7, XKR8, CD63, POFUT1, RPS29, PECAM1, HADHB, NRM, CMTM2, NT5DC2, HSPA8, P2RY10, PARP1, ETHE1, FERMT3, PDCD5, CEBPD, RAP2A, TUBA1B, DNTTIP1, CLCF1, RAPH1, MAPK1, IER3, NIBAN2, SYNJ1, UBE2J1, VCAN, PITPNM1, CCDC92, TUBA3D, KCTD3, ASGR2, GCHFR, HSP90AA1, GCH1, LTB, LRP11, ITGAM, TRAF3IP2, CALHM2, ITPRIP, NAP1L1, C2CD5, SERPINB1, PRR5, CD1C, APLP2, SLC26A11, TRMT61A, WDR49, RNF175, DYNC1LI2, MBOAT7, C1QB, MYO18A, CD1A, RBBP7, HSD17B4, FCN1, STOML2, PICK1, APBB3, RAB29, TOP1MT, MAPK13, LAMC1, FADS1, MOV10, LIN52, NARS1, CTSC, TMTC1, ETS1, REPIN1, SESN1, ST6GAL1, COTL1, ANXA1, MVB12B, KCNIP3, LGALS2, HEG1, TMEM71, WDR1, CCDC18, TBCB, NEURL1, OLFML2B, E2F3, ITGB7, ULK2, PDE4A, TNFRSF10D, BBS2, SLC46A2, BASP1, VMO1, SLC22A15, FAAH, UST, SIRPA, MRPS35, SAT2, NOTCH4, IDS, SOD1, CASP5, CKLF, EPHB2, CTNNAL1, AP1S2, FAM167A, RIN1, RAB9A, LYN, ARHGAP25, KDM7A, SPRED1, IRF2BP2, HMGB2, ZBTB4, DRC9, CIDEA, LILRB4, TUFM, UBASH3B, HK2, ATP5F1B, PTPRE, PTPN22, PGD, RTN4, CYRIA, SETBP1, DYRK2, CHCHD10, DOCK11, HOPX, GAPDH, VIM, ZFAND6, FEZ2, PEA15, IRF8, ARRDC4, RNASE4, CLIC4, SORBS3, FAM78A, FOLR2, KIAA0040, ADAM10, PLCB1, TBC1D10A, IRAG2, CYP2S1, HTRA1, RAP2C, CITED4, PLA2G7, LMO2, MLKL, TNNI2, CCND2, KDELR1, TSC22D3, MGAT4B, ID2, HLX, PHF19, ENDOD1, FBXO45, STN1, RAB24, KLHL28, HMOX1, HAGH, FCGR1A, ACTN1, TMC6, CAPNS1, TSTD1, PDE8B, F13A1, PPM1F, CTSK, ARL6IP4, PDIA5, DYNLT1, VAV1, TLR6, PCDH12, SPN, SLC1A3, RET, CSNK1G2, OPRL1, TUBA1C, TSR2, TNFRSF10B, CREG1, CEACAM1, CCNY, IFIT3, IL13RA1, ZNF395, CTRC, IVNS1ABP, NUP62, RNASE6, ABHD5, CYB5R1, DCUN1D4, HABP4, MAP7D1, RRAS, METTL9, BATF3, IFT20, DRAP1, XBP1, SYNGR1, CD36, SSNA1, NLRP3, AKAP11, MAPK3, UNC119, SAMSN1, RHOC, HK3, NLRP12, KLRD1, TPCN1, OSBPL7, ATP6V1F, SPAG9, CYTH2, ITGAE, CIDEB, FNDC3B, P4HB, INSIG1, ACY3, SLC6A13, LCLAT1, FES, TBC1D8, ITLN1, DNAJB2, RBBP8, JAML, FBXO38, ZSCAN9, SAP30, ITGB1, TXNDC12, RYBP, SPIDR, GDI2, SGCB, ZFP36L2, DSTN, GADD45G, NOTCH1, HLA-DMA, FRG1, PIK3AP1, TBC1D14, GAS6, VGLL4, EPB41L3, RCC2, EVI2A, SLC38A2, PDCL3, SLC5A10, S100A9, RASSF4, ATP5MC1, PHRF1, MIF4GD, RAB37, HEXB, PDLIM7, ZBTB7C, CD163, VPS35, COQ10A, GPR162, CD14, TGIF2, KREMEN2, ATP6V0A1, KBTBD11, TNF, MAFB, HSP90B1, GALE, CALHM6, MNDA, HEY1, STEAP3, ZMYND15, S100A8, SEMA4A, MINK1, BLMH, ACP2, ACTR3, COMMD9, PDE8A, NAGPA, SGSH, ZFYVE26, TSHZ1, C2CD2, RNF144B, KLF12, UBA52, DMPK, NUP93, CD300LB, OSBPL5, PYGL, DDX47, SOX15, CERK, IFITM2, PTPN13, CSF1R, DSC2, CYP1B1, VSIG4, DBNDD2, STING1, GLRX, ELMO1, DNAJA4, TGFBI, GRSF1, ADAM15, MYB, ZNF217, PSMB9, FAM20B, DHRS9, SELENON, NUP214, RTN2, CLEC4A, ACOT7, FAM117B, LMAN2L, TTYH2, WARS1, EHBP1L1, HEATR5B, PLXNA1, COPA, GRAP, PID1, FAM110A, NOD2, APOBEC3F, KIF5C, ANKRD33, AMZ2, SLC1A5, DUSP5, DYSF, MPZL2, PHF3, MBLAC2, TPP1, MS4A4A, MT1H, ITGAL, RALB, ARRDC2, HMGCR, ZFAND5, ADGRE2, SYNCRIP, GLIPR2, MEI1, FZD1, UBQLN1, IVD, CSK, TKFC, ENTPD6, SEMA4B, IL21R, FCGR3A, CARS2, FAM13B, MYADM, GOT2, RASAL3, VEGFB, RFTN1, LST1, RUNX2, PLP2, TNFRSF8, DPAGT1, TMEM183A, PELI2, BNIP3L, CPVL, RASSF5, IL1R2, SLC22A5, TPT1, C1QA, TUBB, HSPH1, STK32B, GNPTG, RAB32, CREB5, FDFT1, CALM3, QSOX1, TRNP1, TRPM4, CSF3R, TDRD9, CD47, RCN1, GSDME, IL12RB1, TOM1, HAUS4, ADPGK, ECHDC3, CD300C, PPP4R1, CEP78, ANXA7, TMEM115, ZNF235, SP140, PGGHG, IL16, AIF1, SLC2A3, FURIN, BRSK1, AHCTF1, HPSE, F2RL1, CA2, RAPGEF1, CYFIP2, MAP4K2, ELF5, YPEL2, MEGF9, ICAM2, LYPD2, S1PR3, CLEC5A, LFNG, IL3RA, ULK1, PTPRO, TPM4, S100A3, JADE2, OXA1L, FXYD6, RAC2, DHDDS, EMB, CHST2, PRORP, ACSM3, TBCD, KIF21B, PAAF1, IL1R1, BST1, FCGR3B, GDPD3, OCEL1, SLC44A2, RCBTB2, COMT, TCIRG1, APOBEC3D, HAUS8, RBMS2, CYP4F22, TRPT1, EVL, CD33, OTULINL, OAF, CSTB, ARRB1, RBP7, TALDO1, CLK2, IDI1, APP, IFITM3, RELL1, GLIPR1, RABGGTB, MTPN, CLMN, CCDC88C, LAMB2, IER5, S1PR4, PMP22, ZFYVE1, TMEM205, SYPL1, TMEM44, CKAP4, TBC1D10C, TAGLN, MRPS18B, PROK2, TIMP2, CLIP4, CLTA, CAMK2G, ARHGAP1, GRB10, ARPC2, CACNA2D3, FAM193B, CFAP36, NSMF, LTBR, GRAMD1A, TMEM91, TMOD2, B4GALT1, MARCKSL1, SKA2, ELANE, GPX1, AOAH, SNRPC, DENND5A, MAP2K3, APEX1, SPOCK1, DUSP3, POLR2B, SERPINI2, MRAS, RAP1B, TMEM106A, ZNF23, LHFPL2, MICAL1, ST14, PALLD, DENND2D, EIF4E3, IDH1, NCF4, BIVM, TRIM36, TLR5, CD1D, KCTD15, ARHGAP9, NFATC1, CANX, BBS4, STX3, TSHZ3, DDX51, CLN3, PTPN6, MAP3K8, TM6SF1, ADCY9, CTNS, FCGRT, FAM117A, RABGAP1L, SCYL1, YBX1, LONRF1, GYPE, ITPKB, ARL6IP5, TAOK3, LY6E, SLC16A5, TUBA1A, ARID5B, FAM162A, ZBTB17, SLC22A16, PLEKHO2, PSMD10, USP11, RNASET2, PCSK5, ZCCHC24, SELENOW, RIOK3, ALDH2, FBLN1, TBL1X, XPNPEP2, TNFRSF14, CD79B, SULF2, JARID2, STIM2, THOC5, NEDD9, KIAA0319L, RNF207, ATXN1, CMTM3, RIT1, SLC22A4, SFTPD, ATXN10, HMGN2, ADIPOR1, ING2, PTGER4, INF2, TMEM170B, PAPSS2, ALOX5AP, TATDN1, TNFAIP2, NAALAD2, HDAC4, GNG7, SLC36A4, CES2, SMARCD3, VNN2, SIAH2, DCTPP1, ZBED1, ACADVL, ZNF467, PLAGL2, BPI, RHBDD2, KIFAP3, PGM1, FCER1G, IGFBP7, RGL4, SGSM2, TESC, TIMP1, L3MBTL3, IQCK, TMEM134, MED13L, CCR1, BLTP3A, DENND3, TNS3, TRAK1, CHST14, CDC42EP4, SH2D1B, ERGIC1, PTTG1, SQSTM1, CDK2, GPBAR1, CNGB1, MAST3, TBC1D2, CRTC3, IL18BP, SLC36A1, ERLIN1, IFT88, PIGB, CDK2AP1, HCST, CPD, MSL1, SNCA, PCNX1, SLC39A8, AHR, CREB3L2, OMA1, ST3GAL6, PRPS2, PDRG1, BABAM2, GPS2, CABP4, CTSA, PON2, KLF2, STAU1, SLC25A25, ZNF22, NUAK2, HES4, RGS12, PSG3, HEBP2, TRPM2, IL27RA, FRAT2, UAP1L1, DNM1L, MT1F, TRIT1, REPS1, CKB, PDHA2, ODF2, ACSF2, KNDC1, FASTKD4, NTHL1, BMP1, SEC22C, F5, EPS8, GSTA4, VPS29, LYST, SLC37A4, SIGLEC10, AMDHD2, PPP1R16B, SIGLEC7, ARHGAP24, IFITM1, BLVRB, RFFL, PARP15, RNF126, NEK3, GPI, CATSPER2, H4C12, LBH, CD99, SLC25A29, HNRNPLL, PRDM1, ZWILCH, SLC1A4, IMPA2, DNAJB1, GALT, PEPD, DUSP22, CALML4, LTA, TMEM144, SH3BP4, RBM38, USP47, LDLR, TNFAIP3, BAZ2B, APH1B, ADHFE1, RUSC2, DEDD2, GPER1, RPL39L, ZDHHC7, CTSH, PNPLA6, PRIM1, LPCAT3, IGF2R, HP, FGD3, ITGA5, CBX7, SLC25A1, TMEM97, PRPS1, SP110, ESYT1, TSEN54, AIG1, CLEC10A, SYT17, PSRC1, MS4A6A, CLEC4E, CDA, ABCC3, CXXC5, TSPAN2, PFKP, FAR2, HDHD5, ATP8B4, TFRC, SLC27A1, CCR2, BRPF3, HOMER3, MCUB, CCBE1, MTSS1, TP53I3, PARL, SLC40A1, LAMP2, ADM, MAPK8IP3, SDSL, YBX3, NISCH, ZHX2, ANG, RAF1, MACROH2A1, PLD3, SMC2, FLOT1, TPST1, PER3, PAG1, TSPYL2, YIF1B, MIDN, PAQR7, SPTLC1, PNPT1, APOBEC3G, SYTL3, ZNF219, YTHDF2, EPHB6, DGKD, RBM47, MYOF, ARHGAP10, MAP3K5, SLC2A9, TUBB6, SVIL, KIAA1671, OXSR1, TMEM43, TNFSF12, CLEC4G, RAB27A, QPCT, SSBP4, USP48, PMVK, CETP, MMP25, TGIF1, NFE2L1, ARHGEF18, IKBKE, FAM13A, H2BC5, AIDA, SH2D3C, PWWP2B, MRPL45, SERBP1, PPP1CB, EIF4A3, SNX29, PANX2, RABEP1, SETD2, CYFIP1, LRP1, NAAA, IL1RN, TNFAIP6, STX2, KIFBP, CIITA, VAMP8, STK40, P2RX1, PAM, PLXDC2, PSPC1, ATRN, TYK2, PTAFR, CYP27A1, SIRPB1, HIGD2A, THBS3, CCNE1, LY86, RNF130, EDN1, PLD1, MGAT4A, TSPAN14, TLR10, MSRB2, SLC6A16, PTPN1, ST3GAL5, SLC25A42, CNIH4, PIK3IP1, NHERF1, NFE2, FOS, TIAM2, FBN2, CDKN1C, PAQR6, ALDH1A1, RAB11FIP1, ADAM19, SULT1A1, PTP4A3, NBPF20, AP3M1, CES1, STK26, FKBP5, CXCR4, CD93, TCEAL3, TACC3, BOLA3, TXNRD1, MRPL33, GLT1D1, BECN1, CKS1B, HLA-DMB, TBC1D2B, ACSS2, ATP1B3, CAMTA1, SH3PXD2B, CORO1B, TST, SCPEP1, P2RY8, MPND, SLC25A12, SIGLEC9, HDHD3, AIRE, CD300A, TPPP3, RASA3, MYD88, MBD6, FGFRL1, CREB1, ZNF20, PHF21A, NCSTN, MGST1, ADAM8, ARG1, SARM1, RNASE2, CIMAP1B, FAM111A, SGK3, FHOD1, RPL9, SWAP70, KLF3, AP2A1, DNASE1L1, VEGFA, CX3CR1, CDC42EP2, CPNE2, MAPKAPK3, ICAM4, ASGR1, ABI3, NFKBIZ, GALM, POLD4, TAGLN2, IL4R, NKG7, ENTREP3, C3AR1, CYB561, CD302, UIMC1, TNFSF13B, PRCP, GRAMD4, SLFN5, SLC2A6, FZD2, MAGED2, ACKR3, AGTRAP, LILRB3, BID, MTX1, ADGRE1, ZNF697, LRRC25, PAQR8, PKN1, TMEM107, OSBPL1A, EML4, PATE2, TREM1, HAT1, LYL1, CPNE8, SLC35E1, GNGT2, PSMC2, PADI4, ST6GALNAC2, GRN, LPAR5, PGBD5, CAVIN3, MGAT1, SLC37A3, RXRA, RALGDS
